Source: Rummagene, which extracts columns of genes from supplementary tables. Genes are given as human symbols even where the study used another organism, and not in the table's order.

Genes (1280): OGFOD2, COPG1, AAAS, GABARAPL1, ZNF580, ERCC3, MYL6, MICALL2, CAND1, UBXN11, TPM3, WDR55, BRF1, SRSF1, SLC12A4, IZUMO4, CALCOCO2, FBXW2, RGS3, SLC67A1, RBM45, HSF4, BEST1, SFI1, SUN1, SLC75A1, DCAF15, PPIE, MIIP, ZMYM2, RNF181, TMEM120A, GSDMD, MED25, METTL25B, TRIP6, YIF1B, PAXX, SYVN1, MORF4L1, STOML2, SNRPE, TSLIG2, HRAS, ECHDC2, GTF2H4, MTA2, ESYT1, CCNL2, TSEN2, PLSCR3, ACCS, SPAG5, KRI1, PA2G4, IFFO1, PI4KA, RPLP0, AACS, RBM8A, ZNF655, CALM3, GFUS, PDHB, SEC31B, RBM5, TM4SF1, KAZN, NPHP3, FBRSL1, SPAG4, LRRC57, C1QTNF12, PAN2, BAX, FANK1, INTS3, PPOX, ARL6IP4, ZNF558, FCGRT, CHD9, EXOSC9, PLEKHN1, TRO, HYOU1, RHOT2, SLC2A11, RNF25, TUBG2, DPP3, MAPKBP1, ETV4, CRACR2B, ITGA7, SRRM2, ABCD4, RMND5B, HECTD3, CCDC88A, CRELD1, FAM219B, EEF1A1, XRCC6, BTN3A3, MAGED4, WDTC1, CDC45, UBA5, MRI1, ZDHHC4, GIT1, MECP2, UCK2, SREK1, IRF9, ADAMTS10, CTU2, SUOX, TTC31, TAFAZZIN, INVS, SRP9, ARMC5, TGFB1, NDEL1, FTH1, TRMT112, SAT2, HTRA2, NOP53, PACS2, GPATCH2L, ZNF7, RPL10A, VMP1, MSTO1, CRIP2, CLCN7, DTX3, DUS3L, CARD19, ANKRD54, PSMC4, TLCD3A, ZFYVE19, AKAP8L, COQ8A, TUFM, SCARB1, SAMD4A, TNS1, UBL5, TNFRSF25, VPS4A, NFKBIA, SEC24C, TSNAXIP1, CERS2, JMJD8, GMIP, CLASRP, LZTR1, RNF44, MCM7, NAA10, OVGP1, DDX39A, PTCD3, GSTP1, MRPS22, HMG20B, PCBP4, KLHL21, THOC6, METTL17, TCF3, PKDCC, ACBD4, IFT22, RABL6, PRMT5, LAMB2, RPS3, HMBS, CDIPT, IRF7, CAPG, EXOSC8, EIF1, CIRBP, RUNDC3A, DHRS4L2, AMT, SRI, ADGRB2, TIMCC, MIB2, RPS8, SCARB2, SEC22C, MTA1, ATG13, RRP12, IL12A, CCPG1, PHAF1, TRIM28, NAA40, UROD, FGFR1, LRRC75B, CLK1, NLRC5, DPP4, CDK10, NDUFS7, PLXNB3, REC8, GGA3, ATXN2L, GRK2, CCDC90B, UBE2E1, AMDHD2, ECSIT, GORASP1, GPS2, RNF213, PTPRN, LLGL1, EIF4A1, CARM1, CANT1, PDLIM4, CRTC2, KLC1, CFB, TMED4, MATR3, CSK, CHTF18, MYO1C, TMED9, NPHP1, ITPRID2, GCDH, RBCK1, PRRC2A, ELAC2, BRMS1, FAM3A, LIG4, TUBB6, ARHGEF40, ABHD14A-ACY1, ZKSCAN1, YPEL4, NDRG4, TFG, CDC40, PLEKHG4, PIGT, HINT2, CXCL3, POGZ, USP39, GBA1, DDX5, HIP1R, AKT1, ANAPC5, ZBTB7B, CD109, ARAP1, ACY1, BTBD19, ENSA, ORC2, MUTYH, PLXND1, CEP95, SUPT7L, CCDC78, CREB3, ZC3H18, GTPBP2, BUD23, CCDC14, CHD2, CEP192, FLOT1, SCRIB, PIP5KL1, SUGP2, CEP68, RICTOR, USF2, RBMX, DDX41, NAPEPLD, RACK1, RNF207, PAQR6, HMGCR, EXOC7, PIDD1, MNMIP1, IL17RC, IFT43, UBB, RRAS, RPL13A, SLC27A1, NSMAF, ING4, DPH2, NAGPA, CLCN2, PEX1, NXF1, APEH, PHF19, ARHGAP4, HIRIP3, ZNF462, PRXL2B, NOP56, NPDC1, VPS28, PPP1R10, WDR46, NUCB1, ZNF160, ARF5, SSB, FXR1, SEC14L2, RPUSD1, PTMA, SNX21, RWDD2B, C1orf159, MMS19, TXNRD2, CORO6, PLXNA3, MITD1, TMX2, ZFC3H1, FTSJ1, STX18, EBF4, COL1A2, RABGGTB, STX16, ECH1, TPM1, REEP4, EFTUD2, FAF2, GSTK1, CWC15, EME2, MIA3, EEF2KMT, TGFB1I1, MPDU1, PRKCSH, NOP2, POLM, BTF3, MDP1, HAX1, APBA3, CHKB, SF3A2, TRIM25, BRAT1, DCXR, ARL8A, PLCD1, SEMA3B, AMPD2, ADA, NAT9, CACNB3, ABCB6, FUS, GRN, TMEM183A, DUS1L, MBD6, COG2, PGAP3, FZD6, TMEM138, SZT2, SHISA5, CCDC125, RFNG, TNS2, KLHDC2, AUP1, PSRC1, TGOLN2, NPC1, SLC20A1, PLAGL1, MUS81, RHOBTB3, MAN2B1, PSMA1, INTS11, DALRD3, DENND6B, BOC, TMEM259, PIAS3, ARRDC2, CELSR2, BCLAF1, TP53, RPL14, APBB3, UBXN6, HLA-A, DYRK1B, MTMR11, FCSK, CHID1, MAP7D1, ALDH3B1, SLC25A3, TSPAN4, ELOB, MATCAP1, RUVBL2, UCHL1, CLN3, CARS2, CD46, APTX, SF3B1, SLC44A2, SKP1, METTL23, COX20, PITPNM1, RPL13, POLR2I, PSMB10, MAF1, MAMDC4, ISYNA1, MLF2, BCL2L11, BDH2, SNRNP25, ZSWIM7, NLK, MED8, ARL16, GMPPA, SELENBP1, AP2M1, AP5Z1, PEX19, TUBGCP6, RPL7A, MEN1, TRMT13, DENND3, RAN, GABARAP, QARS1, RBM6, CSF3, GGA2, MAN2A2, DBNL, NUDT5, FANCI, FNDC4, JMJD7-PLA2G4B, ARRDC1, EPB41L2, SGSM2, PPP2R3B, ARHGDIA, RRM2, ULK3, RPAIN, GTF3C2, PSMD2, NOL8, BMAL1, RPS11, CLPTM1L, CYTH2, PSMC3IP, FLNA, SLC35A2, PFKM, WDR73, TMEM33, PKN1, NCKIPSD, DNAJC11, VDAC2, NUBP2, PLXNB1, PCBP2, HNRNPU, BECN1, UBE2I, CLPP, RABGGTA, MTO1, FKRP, PFDN5, EMD, CSNK1G2, TCF4, MTG1, ATP6V0B, FN1, ACADVL, GNAS, STIL, SRSF4, MAGED4B, SLC4A2, BMI1, ERCC2, CLK3, ZFPL1, EDC4, NICN1, SHFL, DDB2, ZNF300, SRSF7, PLPP5, ITGA5, FLII, POLR3GL, ACAD9, NDUFA10, PHLDB1, NARF, H3-3B, BCL3, MARS1, RFXANK, SLC6A9, FASTK, RPL18, PNCK, NRBP2, AMZ2, MPV17, MRPL28, TBK1, SLC33A2, SKIC3, PDLIM7, SLC35H1, FAH, IL7R, NID2, SNX17, STK16, GNB2, FGFR4, ENO2, PTK7, COMMD7, SMPD2, KIAA0319L, NDUFS3, CCNDBP1, ROBO3, ZNF3, CCDC28B, TMEM25, CDK5RAP3, EIF6, AAMP, GUK1, GNB3, TIMM21, DET1, INPPL1, ZGPAT, CYGB, UBE2D3, DDX51, RMC1, MTUS1, SRSF5, BCKDK, HSPA9, MLX, YBX3, SIRT7, TAPBPL, KMT2B, NUDT17, MAPK8IP3, RPL37A, EIF3B, GBGT1, TMUB2, MAGED2, TBCA, XPNPEP1, GTPBP3, P3H1, EEF1D, DCTN2, ATG4B, GALE, IMPDH2, PTS, SNX32, PPP1R16A, PDCD2L, SEPTIN7, RPAP1, RNASEK, BTN3A2, CEP170B, ILK, CFAP119, AP3D1, COASY, TAF15, NEURL4, RPS26, EML3, POLR3C, TSLIG3C, TRIM27, FAM111A, CIAO1, MRPL55, SLC1A5, INO80E, RPS27, IQCK, ACIN1, VPS29, WDR45, SLC25A37, NKTR, IPO4, RAF1, TMEM80, SMIM43, FBXL6, RGL2, COMMD3, HNRNPA1, RAD23A, E2F4, NCK1, ARFGEF1, ARPC4-TTLL3, DECR2, P2RX6, BCKDHA, ASAH1, POLR2G, HMGA1, PIGH, ATP5F1D, PNKP, IFT172, ABCF3, DENND4B, RAB34, TOP3B, RAB4B, HDAC10, TCIRG1, ZNF248, PHKG2, TAF1D, HSF1, RNH1, ATP13A1, PREB, MKS1, BTN3A1, TRPM7, DHRS1, GNL3, GSTZ1, ABCB8, FAM50A, ZNF76, PPM1M, RELA, MAP3K11, ZBTB17, MAPK12, STAT2, GPS1, DPP7, CDK18, CCDC9B, PRPF31, LIMD2, XRCC1, HSD17B4, DNM1L, ARF1, SSRP1, RPL30, VARS2, LMNA, TGFBI, CYB5D1, HDAC7, PPP1R35, PRKAG1, TAB3, QRICH1, YIF1A, USP14, YTHDC2, RPL17, PSME1, FXYD1, C2CD2L, POMGNT1, EGFL8, NPR2, HCFC1R1, RPS17, DLG1, HAUS5, PKD1, VARS1, GPC1, RPL28, MRPL34, RASA4, PER1, MOSPD3, DPH1, NDUFS2, TMEM208, ZWINT, TRPT1, RENBP, VAMP1, CEP131, SYMPK, SPTAN1, GALT, MIF4GD, PAF1, VNN2, ACTG1, YDJC, ILF3, UNC45A, CENPT, DCAF13, ANKRD11, MGAT4B, RPL4, B4GALNT4, CREB3L4, MPDZ, COQ8B, GPR137, SSR1, RNPEPL1, NONO, DNAJB2, ZNF593, OS9, RAVER1, ABTB1, IFT88, ACAA1, WDR6, FBXO9, TOMM40, MAP3K6, GTPBP4, COL16A1, HDAC3, ATG16L1, NABP2, PINK1, TJAP1, PIGQ, SAFB, ATP2A3, PFKL, TRPC4, ALS2CL, PSMB4, CASP1, IDH3A, GGT1, PRP4K, NBPF3, SLC2A4RG, TDG, CPNE1, GLYCTK, ECM1, TMEM218, EIF4G1, PDE4A, PQBP1, C1orf174, ARID5A, RPP21, TEPSIN, NKAPD1, COL1A1, DYNC1I2, KDM3A, SKIC2, ACAD11, COPS6, LTA4H, SGK1, TRAPPC6B, IFRD2, SPSB3, ZNF181, EIF4G2, HPS4, HAGHL, COQ6, HLA-C, TMEM175, ATG4D, KATNB1, PPFIA3, POLR1C, CAPN2, WDR83, PTDSS1, DGAT1, POMT2, LIME1, MDK, TUBGCP2, SGIP1, ARHGAP23, GIGYF1, SYNGR1, DNMT1, WDR11, MCOLN1, NECAB3, NDUFB10, EIF4A2, RNF214, NDUFAF7, PCYT2, XPOT, SMARCC2, FLCN, BBS1, CENATAC, GPX4, LUC7L, CARS1, MTCH1, DVL2, AKT2, MYD88, MED12, ABCC10, TMEM42, TIMP2, SLC17A9, RIN1, TMEM59L, TMEM94, ZSWIM8, MRPL52, CTSA, DGKA, MPHOSPH8, TIMM50, PLEKHG5, UBN1, FDPS, RSRP1, TRAF4, EIF2B5, CPSF7, STK25, CDCA5, MAN2C1, ILF2, TAF1C, RNF215, RPLP1, ZFP69B, BBS2, SNAP23, SFT2D1, COMMD5, VIM, TECR, COX7A1, DERL2, ADAMTS2, CCT2, RNF123, ZDHHC5, WHR1, METTL2B, SLC35B1, DPH7, GON4L, NSD1, NR1H3, PNPLA2, USP5, GDI1, CYB5R1, MYO18A, DPM2, ZC3H11A, PSMD13, PIP4P1, EXOSC2, DYNC1LI1, MOB2, C3, IL32, STARD3, NSG1, SIPA1L1, UBC, NUCLEOLIN, RPS2, TMEM150A, CPT1C, HNRNPD, STK11, TKT, TBC1D9B, RAB26, PPP2R3C, PYCR1, PLD2, RIPOR1, RPL31, SHKBP1, GMPPB, POP5, RPL23, MOGS, DNAH1, STUB1, IBTK, MITF, RHBDF1, TTLL3, TNFRSF10B, VEGFC, CHMP2A, PRIM1, GTF2F1, FIBP, CYBA, COMTD1, LAT, CTSF, HNRNPM, EMG1, TEDC2, SELENOW, BLTP2, MLST8, POR, PICK1, TNS3, TMSB4X, NSMF, B9D1, PIN1, LRP1, RPS16, UBXN1, FTSJ3, NARS1, PRMT2, VPS51, LONP1, RGS2, TPCN1, SLC38A5, NELFCD, ADCK5, PSMA4, ZC3H14, PSME2, VCP, DENND5A, SLC25A45, NT5DC2, ISCU, OGT, HDAC6, SEC63, MBD1, DDX17, NPRL2, PRPF39, COL6A1, DDX24, PELP1, VPS37C, DEDD, RPL34, MFAP2, MTX1, HNRNPH1, THADA, HARS1, SMYD2, TSEN54, CNBP, STX10, CUTA, RSRC2, SEC14L1, RPS4X, NPIPA9, ALAD, TBX3, TIAL1, PORCN, EFEMP2, CDCA7, ACTR1B, NME3, CSNK2A2, SBF1, SEPTIN5, TNFAIP2, NPIPA1, CPSF1, NOSIP, TMBIM6, BSG, PLEKHH2, DEXI, PLA2G4B, IDH3B, RPUSD3, DVL1, ZNF232, FADS3, MLKL, ZFAND2B, THAP7, TPM2, LYST, PRMT1, POLD1, POGLUT2, DRG2, SLC52A2, SCNN1D, PNN, IKBKB, THUMPD3, VASP, FKBP10, GET4, UCKL1, UCK1, TINF2, AP1G2, TFRC, DNAJC2, NCKAP5L, MRNIP, SRP14, RBM3, TCEA2, ABHD16A, NUDT8, MOV10, GPAA1, NAGK, BAP1, BRD2, TMEM141, RPL3, MAP4K2, PLXNB2, ARFRP1, IGF2BP2, HGH1, HOOK2, HDLBP, SLC25A11, RPS27A, TFAP2A, RAD52, RNF126, MARCHF6, DDIT3, IP6K2, ABCA2, WDR81, TPP1, TBL3, EIF3G, RGS11, STAMBP, CDK2, TMEM161A, DDX23, DDX55, AFDN, B4GALNT1, DPP9, POLE3, SCYL1, DDX18, AHCYL1, RIOK1, NECAP1, COLEC12, RPL41, NAPRT, CBY1, TNRC6A, MXRA8, P3H3, ANKRD13D, CEP164, NEIL1, ANKHD1, HACL2, EGLN2, THOC1, GDI2, RTF2, MOK, GTF2H2C, MRPS18C, EWSR1, TTC3, CYP4V2, PPIA, MTF2, CTPS1, MYO9B, SNRPA1, U2AF1L4, RPS6KB2, NKIRAS2, PDGFC, ATAD3B, MAP2K2, MVD, NIT1, PMM1, COMMD4, COX5B, ZNF692, SEPTIN9, UBXN4, DCTN1, ETHE1, NR4A2, SLC38A7, TMEM205, DHX37, CD55, DOCK6, CD151, ZFAND1, TSPYL2, SLC26A6, SPHK1, PLK3, PGGHG, DDX11, CREBZF, HMGN1, ILKAP, NUP62, RNF19A, JAG1, TMEM147, PRPF40B, WDR74, POFUT2, GNPTG, ABCC3, MICAL1, SLC25A39, POMT1, RPS18, ZNF317, ENKD1, TSLP, NOL11, OTUB1, USP11, ACTR3, RNF167, PLCD4, ADM, RPS20, FCHSD1, EIF2B4, PHF12, PRR14, PMPCA, HMGN2, PNISR, SH3BP2, ANKRD10, MCRS1, RUSC1, DYNLL1, CDK11A, CYB5A, LIN37, PSMB8, SLC41A3, ADPGK, NME4, SETD5, NACA, CDC37, CCDC24, PILRB, RPL10, STX4, STAU1, HSD11B1L, RASSF4, CUL9, CDK16, NEK9, ZNF446, WDR24, IMP4, ITGA3, STARD4, TP53INP1, RPL27, DZIP3, NT5C, NELFE, METTL22, SIRT6, WDR90, TRIP10, PPP5C, TRMT1, NADSYN1, CAPN1, HK1, KLHDC4, YWHAB, PWWP3A, DGKZ, FAM133B
Column: Data_Sheet_2.XLS-可变剪切事件详情表-Gene_ID
Caption: levels were dramatically reduced in PHF5A K25R compared to PHF5A wt (Figure 7A and **Supplementary Table 1**)  Click here for additional data file

Genes (1275): UBA5, SNX21, KLHL21, SLC25A39, COX20, ZNF580, C1QTNF12, DENND6B, SLC52A2, PHAF1, VEGFC, RMC1, PRXL2B, YBX3, RSRP1, HNRNPM, CARD19, HINT2, ETHE1, CDIPT, TUBGCP6, PLA2G4B, GNL3, GTF2H4, POGLUT2, ZFPL1, CAPN2, C2CD2L, ZNF300, HDAC7, CAPG, MRPL34, TNRC6A, WDR90, SHFL, TRIP6, VARS1, SEMA3B, DPH2, RPL3, TUBB6, IFT88, DENND3, NELFE, ESYT1, HRAS, PLXNB3, RSRC2, MBD6, LZTR1, RFXANK, ZNF248, DPP3, RPAP1, P3H1, PLXND1, HYOU1, MLST8, MAPKBP1, RNF25, STUB1, BCL2L11, SYNGR1, SUN1, CHID1, ILF3, NOP2, CALCOCO2, RAB34, USP39, MPDZ, POLE3, FCSK, UCK2, HAUS5, SAT2, TPCN1, IL32, INO80E, ECM1, SRSF4, SSRP1, SRI, FTH1, NAA10, AACS, BTN3A3, STARD4, THOC6, MOK, TINF2, NUDT5, TRAF4, PSME1, SGIP1, PHLDB1, SKIC3, OVGP1, BTN3A2, HECTD3, ZNF446, TXNRD2, FBRSL1, ZNF160, ABCB6, MPDU1, SF3B1, HGH1, PKDCC, ITGA3, TIMCC, CSNK2A2, SLC25A37, DNAJC2, MKS1, MAGED2, NME3, HSF1, MAP3K6, COASY, RFNG, TMEM141, AMDHD2, MAN2C1, MMS19, GET4, TECR, ARHGAP4, AAAS, PSMB10, LIG4, VNN2, RPP21, MTMR11, SLC4A2, RPS11, UCHL1, PRPF39, TNFRSF25, HDAC3, DDX55, FANCI, UBN1, FXYD1, TSLIG3C, PRPF31, DDX39A, DDX5, MAPK12, RNF215, ZWINT, OGT, IKBKB, FGFR4, CORO6, SPAG5, APTX, LAT, RPL23, NAGPA, MUTYH, NAA40, PAQR6, TMSB4X, AKT1, PCBP4, IMP4, LIME1, PAN2, TP53INP1, ECHDC2, STARD3, FTSJ3, CALM3, CRTC2, SZT2, PREB, IFRD2, TMEM147, SEC31B, H3-3B, ANKRD54, CARM1, RPS17, RGS2, TRPT1, AAMP, EBF4, DPP9, DNAH1, SPAG4, PLEKHH2, ANKRD10, TIMM50, EDC4, PIN1, PHF12, RWDD2B, PSMB8, MTA1, PNN, FAM111A, RNF181, CLASRP, ZC3H14, SCARB1, ZKSCAN1, ARHGEF40, PRKCSH, TSPYL2, TMEM25, ATP13A1, ACTR3, NECAP1, FIBP, POLR2I, SFT2D1, DDX51, MTO1, SNAP23, UROD, TMEM150A, ZFYVE19, FADS3, IL17RC, RPS3, BBS2, CEP192, DEXI, PLXNB1, DCAF15, CENPT, USF2, TSEN2, TSNAXIP1, ALDH3B1, ECSIT, CSNK1G2, NUCLEOLIN, PA2G4, DZIP3, SAMD4A, BSG, FAF2, FN1, NOL8, ADCK5, RAF1, GSTK1, PI4KA, ACAD11, TUBGCP2, NLRC5, TSLP, STX16, FBXW2, TNS2, RPL27, ARRDC2, MOGS, STIL, ZMYM2, ABTB1, FAM133B, PDCD2L, PRMT5, MIF4GD, CSK, ZFP69B, CCDC90B, MYO18A, DCAF13, PSRC1, PHKG2, JMJD8, CRIP2, CHD9, PSMD2, NPC1, HCFC1R1, ZNF558, SIPA1L1, PAF1, APBA3, EXOSC8, PSME2, EIF3G, GALT, DALRD3, RPS8, CTSA, UCKL1, RPL34, TNFAIP2, GORASP1, IZUMO4, TMEM161A, PTPRN, GABARAP, DRG2, MITD1, MOV10, MCOLN1, SLC25A3, PPIA, PIDD1, GPX4, GMPPA, MCRS1, ARF1, XRCC1, SH3BP2, ZC3H11A, TMEM205, GGA2, TBC1D9B, ZBTB7B, EEF1A1, RPL37A, C1orf159, IL7R, SLC35A2, SUOX, ZNF317, MITF, SRSF1, IBTK, TMEM259, VASP, SEC24C, LRP1, GPAA1, ZSWIM8, ATP2A3, METTL22, NSMF, FLII, RAB26, YIF1B, NAPRT, ARPC4-TTLL3, GIGYF1, ITPRID2, TIAL1, TMEM33, DDX23, PDHB, COLEC12, CANT1, CDK16, ACCS, CD46, RPL10A, ARID5A, VAMP1, POP5, FGFR1, PIGT, ARFRP1, ZGPAT, MYO1C, EXOSC2, PPP1R10, TEPSIN, ISYNA1, GSTP1, MTUS1, ABCB8, TMEM208, ZNF232, LLGL1, LUC7L, WDR11, BBS1, PPP1R35, ADM, HSD17B4, COX5B, SLC75A1, PLEKHN1, MRPS18C, IFT22, GPC1, NDEL1, TCEA2, LIN37, HMGN1, DUS1L, TRIM25, BAX, LYST, WDR74, FNDC4, HSPA9, P2RX6, CCT2, SCRIB, ACTG1, RHBDF1, AFDN, WDTC1, IDH3A, TBK1, PLAGL1, PPFIA3, ETV4, GNB2, NXF1, HNRNPH1, LTA4H, SSB, GBGT1, EXOC7, PDGFC, COMMD5, TMEM175, CLN3, DUS3L, PLEKHG4, ZDHHC5, NT5DC2, NUBP2, RPS27, NPHP3, PIGQ, COG2, KLHDC4, EIF2B4, TNFRSF10B, LONP1, BMI1, NOP56, CFB, NARF, SRRM2, HMGA1, GNAS, NABP2, LIMD2, MARCHF6, BMAL1, ATG16L1, REEP4, RPLP1, SNRPE, RNF126, METTL2B, ADA, COL6A1, AUP1, ACIN1, ARL16, NKTR, CYB5A, SELENOW, IFT43, APEH, ALS2CL, AHCYL1, RTF2, BRF1, HNRNPU, LRRC57, RGS3, NUDT17, PICK1, THOC1, MAP7D1, SRP14, NOL11, PSMD13, VPS28, RPL28, GPS2, RNF207, GRN, COPG1, COL16A1, ZNF3, CHTF18, PPP1R16A, MOSPD3, PGGHG, POLR3GL, CAND1, SPTAN1, PRIM1, MYD88, CNBP, OTUB1, KRI1, PFKM, DECR2, COMMD3, NUP62, UBXN4, FLOT1, MAN2A2, ZC3H18, CD151, GON4L, PILRB, APBB3, PLXNB2, GBA1, XPOT, ARL8A, AKAP8L, TSLIG2, CDK2, TCIRG1, TIMM21, YDJC, RUVBL2, MDP1, TOMM40, NSD1, EEF1D, SGSM2, RAD52, SLC35B1, HPS4, TMEM138, DGKZ, SEC63, CBY1, MDK, SMIM43, ATP5F1D, CDK5RAP3, SLC12A4, FUS, BLTP2, MIA3, EIF2B5, FASTK, RNPEPL1, ARFGEF1, EGLN2, DDX18, SEPTIN7, STK16, IP6K2, POFUT2, PPIE, PTCD3, DDX11, MTF2, RICTOR, RBM45, STK25, HLA-C, FLCN, PQBP1, ADAMTS10, PSMB4, PTK7, CIAO1, SREK1, POLD1, THAP7, SMPD2, DPH1, ANKRD13D, CREB3, BRD2, NICN1, RPS20, CTSF, CEP170B, NBPF3, HARS1, HNRNPA1, NPHP1, NRBP2, HNRNPD, DENND5A, CREB3L4, GTF2H2C, IFFO1, PTS, NME4, PKN1, UBB, GPS1, GDI1, PSMA4, MNMIP1, GGT1, RAN, SGK1, MLX, TMEM94, POLR2G, STX4, EMG1, ZFC3H1, NLK, PLSCR3, MED12, MAGED4B, PFDN5, WDR83, TPM2, COPS6, RNF44, TGFBI, ATXN2L, SCYL1, SUPT7L, RRP12, FZD6, FCGRT, RPL4, BTBD19, INVS, BCKDHA, SLC27A1, YIF1A, RRM2, ABCC3, TBX3, MTCH1, ECH1, TTLL3, DNAJC11, LRRC75B, VARS2, C3, LMNA, NEURL4, NDRG4, ABCF3, MAP3K11, SLC35H1, ZNF462, RBM6, CYTH2, NECAB3, CYBA, SNX32, TBCA, ANKHD1, SMYD2, UNC45A, RMND5B, PFKL, PLPP5, CXCL3, PRKAG1, SLC2A11, ADGRB2, KLHDC2, CEP131, RPL30, CUTA, TKT, RPUSD1, IMPDH2, PKD1, TRPC4, DPP4, MATCAP1, NAT9, RPS27A, TMED9, SHISA5, RAVER1, CDK18, TRIM28, RBM3, RASSF4, IRF7, SPSB3, SNX17, DGAT1, PLCD4, DET1, PGAP3, RASA4, WDR6, UBC, PPP2R3C, MRNIP, WHR1, SIRT7, HAGHL, HMG20B, CCPG1, MAPK8IP3, RACK1, NSMAF, CCDC78, NDUFB10, MAGED4, ISCU, CSF3, ROBO3, TRO, EIF4A1, RHOBTB3, WDR73, TOP3B, HDLBP, CENATAC, DNMT1, ING4, HDAC6, RPL7A, ACBD4, CWC15, AMT, CRELD1, ARMC5, P3H3, NUCB1, NADSYN1, HSF4, GFUS, CERS2, DYRK1B, MCM7, WDR45, MRPL55, MAN2B1, BCLAF1, TTC31, AMZ2, PINK1, ABCA2, DHX37, CCDC14, FAM3A, TM4SF1, ORC2, DPP7, TRIP10, RPS6KB2, BTF3, DENND4B, CTU2, FAM219B, GGA3, UBXN6, VPS37C, NPRL2, SLC1A5, TIMP2, PMM1, INPPL1, MVD, PIGH, NOP53, ZSWIM7, ARAP1, FLNA, JMJD7-PLA2G4B, STAT2, HK1, SLC44A2, DTX3, SYMPK, ACAD9, ERCC3, NKAPD1, PDLIM7, RNASEK, SLC20A1, SHKBP1, ENSA, EIF4G2, TUBG2, RRAS, CUL9, ATG4D, NCK1, SBF1, TUFM, PSMC4, ABHD16A, CDCA5, ADPGK, RPL13A, TDG, FTSJ1, KLC1, TRIM27, CCNDBP1, GSTZ1, JAG1, TMUB2, ENO2, IL12A, MAP2K2, HMBS, RPL10, FCHSD1, PYCR1, PRP4K, BAP1, MAP4K2, CD109, EEF2KMT, RPS18, GUK1, WDR46, GNB3, RUNDC3A, HOOK2, CYB5R1, YPEL4, ADAMTS2, ELAC2, BUD23, RBMX, AP1G2, RNF214, CHMP2A, ITGA5, GTF3C2, GMIP, CLCN7, STOML2, UBE2D3, HAX1, ARL6IP4, STAU1, UBXN1, MED25, STAMBP, METTL23, CHD2, PSMA1, ATAD3B, WDR24, CLK3, PELP1, IQCK, MTG1, MLKL, PPP5C, SLC25A45, POR, SLC25A11, SEC14L2, COL1A1, IGF2BP2, CDC45, IFT172, RABGGTB, NID2, RBCK1, NONO, COQ8A, ARHGDIA, GSDMD, SCARB2, SLC41A3, PACS2, TFRC, GIT1, GRK2, ZFAND1, EMD, METTL25B, NCKIPSD, RUSC1, TGOLN2, HMGCR, ZNF655, GABARAPL1, CARS2, ENKD1, NELFCD, SLC2A4RG, RPUSD3, PIP5KL1, MRPL28, PLK3, DDX41, UBE2E1, CEP95, BCL3, MIB2, PTMA, BCKDK, CCDC125, PNISR, SFI1, NPR2, CLPTM1L, PRR14, CD55, CCDC28B, MRI1, GMPPB, DHRS1, GTPBP2, VDAC2, TNS3, EIF4G1, EGFL8, ABCC10, HSD11B1L, MPHOSPH8, MICAL1, MBD1, ASAH1, MYO9B, BTN3A1, CDCA7, USP11, SAFB, BOC, SPHK1, SRSF5, UBXN11, DOCK6, DYNLL1, PIP4P1, CEP68, NDUFA10, ATG13, BDH2, COMMD4, NOSIP, PNCK, SYVN1, PITPNM1, RPS26, TRMT112, ZDHHC4, TJAP1, NEIL1, TRMT13, RPL18, RPL17, CREBZF, NDUFS2, PTDSS1, GLYCTK, PLEKHG5, NAGK, EIF4A2, XRCC6, AKT2, CYGB, RPL13, CPSF1, CFAP119, RBM5, SMARCC2, CDC37, MAF1, CDK11A, DYNC1LI1, GDI2, DERL2, RPS4X, NACA, HIP1R, CELSR2, NAPEPLD, RIPOR1, EME2, MICALL2, B9D1, TPM3, MORF4L1, ITGA7, TTC3, TMEM42, TAF15, DEDD, ALAD, CPSF7, DNAJB2, TFAP2A, TP53, RNF19A, NKIRAS2, PRMT2, EWSR1, SLC6A9, EFTUD2, NDUFS3, SRSF7, PORCN, ULK3, HTRA2, CARS1, ZNF692, TAPBPL, USP14, MXRA8, TNS1, AMPD2, MFAP2, PLD2, HMGN2, YTHDC2, MTA2, CAPN1, TMEM80, PPP2R3B, MRPS22, SLC67A1, SNRNP25, NEK9, ZFAND2B, PPOX, AP3D1, IRF9, AP2M1, SCNM1, RGL2, THADA, KIAA0319L, DLG1, TGFB1, DDB2, PSMC3IP, ATG4B, RABL6, PCBP2, SEPTIN9, FAH, CLK1, MUS81, TAF1D, WDR81, TGFB1I1, STX10, SEC14L1, ANAPC5, TRMT1, EFEMP2, PRPF40B, POLM, RHOT2, TRPM7, HDAC10, ZNF7, TCF3, ACTR1B, ZNF181, NR1H3, SCNN1D, B4GALNT1, MIIP, CASP1, C1orf174, CDC40, CCDC24, ABCD4, RPL31, POLR3C, MAMDC4, DNM1L, TMED4, GTF2F1, COQ8B, NT5C, TLCD3A, RPAIN, PHF19, ACY1, ATP6V0B, SETD5, POMGNT1, ZBTB17, RNF213, INTS11, ERCC2, COMMD7, HIRIP3, TSPAN4, ILF2, RELA, PLXNA3, PRRC2A, CLPP, SKIC2, RABGGTA, SLC33A2, MGAT4B, NIT1, BEST1, MPV17, RIN1, TBL3, PNPLA2, NFKBIA, POGZ, DBNL, TMX2, AP5Z1, NPDC1, SLC38A5, TFG, GPATCH2L, GPR137, COX7A1, PMPCA, HLA-A, OS9, TMEM183A, PDE4A, DVL2, B4GALNT4, SRP9, VIM, DVL1, MSTO1, DCTN2, CIRBP, TAB3, INTS3, TPP1, LAMB2, TEDC2, PEX1, FDPS, OGFOD2, STK11, RNH1, BRAT1, TSEN54, UBL5, SLC17A9, MED8, CCDC88A, RPS16, IPO4, VPS51, ZNF76, CPT1C, TMEM59L, PLCD1, SLC38A7, SSR1, SNRPA1, CRACR2B, CYB5D1, MRPL52, DDIT3, MOB2, EIF3B, DGKA, TCF4, PCYT2, PIAS3, PAXX, NR4A2, U2AF1L4, TMEM218, NPIPA1, SELENBP1, SKP1, EPB41L2, RPL41, CHKB, PEX19, CLCN2, SLC26A6, EIF6, RPLP0, MEN1, DHRS4L2, DPH7, RENBP, USP5, MLF2, MYL6, FBXO9, UCK1, SEPTIN5, ABHD14A-ACY1, VCP, TPM1, STX18, POLR1C, RAB4B, E2F4, REC8, RPL14, THUMPD3, GTPBP3, GALE, HACL2, PNKP, VPS4A, GCDH, DCTN1, ARRDC1, CEP164, COQ6, BECN1, RPS2, TMBIM6, MTX1, DDX17, KATNB1, WDR55, CTPS1, ACADVL, EIF1, EML3, PRMT1, TAF1C, DCXR, ZNF593, FBXL6, NARS1, FXR1, VPS29, GTPBP4, YWHAB, ANKRD11, RAD23A, COL1A2, SF3A2, SUGP2, CDK10, RBM8A, ARHGAP23, FKRP, SIRT6, ELOB, MATR3, ILKAP, IDH3B, NDUFAF7, ACAA1, PDLIM4, FANK1, TMEM120A, CCNL2, NUDT8, ILK, RIOK1, ARF5, GNPTG, VMP1, XPNPEP1, METTL17, POMT2, TRAPPC6B, BRMS1, NDUFS7, SEC22C, CYP4V2, NCKAP5L, COMTD1, RNF123, POMT1, KDM3A, UBE2I, DYNC1I2, QRICH1, MECP2, RNF167, CPNE1, KAZN, CCDC9B, FKBP10, CACNB3, KMT2B, DDX24, RGS11, PER1, DPM2, FAM50A, PPM1M, EXOSC9
Column: Data_Sheet_2.XLS-可变剪切事件详情表-Gene_name
Caption: levels were dramatically reduced in PHF5A K25R compared to PHF5A wt (Figure 7A and **Supplementary Table 1**)  Click here for additional data file

Paper: PMC8484718
